Paper: PMC12474203
Gene lists read by software from the paper's tables and supplementary files (Rummagene). Names were converted to human gene symbols, whatever the organism studied; row order is not kept.

Column: toxics-13-00802.nxml-Table_2-Gene
Genes (6): IL2, IL6, NLRP3, GAPDH, TJP1, BCL2
